Paper: PMC8841402
Source: Rummagene, which extracts columns of genes from supplementary tables. Genes are given as human symbols even where the study used another organism, and not in the table's order.

Column: fcell-09-817086.nxml--Factor
Caption: 5 prognostic risk markers for BLCA from the univariate COX proportional hazard regression model (**Table 1**)  Univariate Cox regression results for genesELF3FASLGPRKCZHIST3H3BCL10
Genes (5): FASLG, PRKCZ, ELF3, BCL10, H3-4

Column: Table1.XLS-Sheet1-Gene
Caption: Click here for additional data file
Genes (244): UBC, MAPK14, MAPK13, GH1, MED31, GNB1, TAB2, STAT5A, PCNA, XRCC6, ACTA1, GTF2B, H3-3A, SUMO2, NUCLEOLIN, NCOA6, TRADD, PTP4A3, PAK2, RUVBL1, CDK2, NCOA1, TNFRSF1B, CALM2, EWSR1, DAXX, CSNK2B, PTK2, MAP3K14, MCC, AKT1, WRAP73, PIN1, MAPT, DHX9, HSPA8, TBP, HNRNPU, PPARG, HRAS, STAT1, RIF1, PIK3R1, SMAD3, HIF1A, PPP2CB, COPS6, PTK2B, VIM, PPP2R1A, PLK1, MAPK3, POLR2A, RHOA, PPP1CA, RELA, RELB, UBA52, CCND1, SF3A2, HGS, APP, TRAF2, SYK, PAK1, BCL10, BCL2, UBQLN4, CDK1, MAPK8, RNF11, ATXN1, TRAF6, SHC1, PRKAB1, PRKCZ, SMN1, CDKN1A, TBK1, TNFRSF1A, HDAC1, RACK1, GRB2, YWHAQ, CASP3, VAV1, SFN, FHL2, PRKCD, UBB, CUL1, AGO4, HMGB1, H3-4, SOS1, YWHAG, HDAC2, SMURF2, NR3C1, E2F1, BRCA1, SRRM1, KPNB1, TRIM33, HDAC3, RAC1, IKBKB, ETS1, NFKB1, PRKCE, SMAD4, FYN, YWHAZ, YWHAB, HDAC4, EGFR, RUNX1, SP1, HNRNPA1, TP53, UNC119, NEDD4, NCOR2, MAP3K3, NFKBIA, TP73, XRCC5, NFKBIB, FOS, TRAF1, SMARCA4, MDM2, ACTB, CDC42, VHL, IKBKG, ATN1, CHUK, TRIM28, RIPK3, CHD3, STUB1, LCK, TLE1, PDGFRB, SQSTM1, STAT3, EEF1A1, SMAD1, SUMO1, JAK2, PTPN6, COPS5, MAPK1, PLCG1, SRC, ARF6, UBE2I, EP300, SET, YWHAE, MYC, NCOA3, VDR, RBBP4, CTNNB1, HDAC5, HSPA5, SMAD9, TGFBR1, CALM3, RAF1, HSP90AB1, CLTC, SMURF1, CAV1, JUN, SETDB1, NCK1, SMAD2, ACTG1, RB1, RARA, CREBBP, HSP90AA1, TERF2, RNPS1, DLG4, MYOD1, FASLG, HSPA1A, RXRA, PRKCB, EPB41, CDK9, PRKCA, DDB1, CSNK2A1, PPP2R2B, SIN3A, KAT2B, NFKB2, PPP2CA, JAK1, RPS27A, PML, PRKACA, RIPK1, H4C16, H3C1, CASP8, EIF1B, LYN, ESR1, AGO2, CREB1, PTPN11, PRKDC, TERF1, APC, TUBB, ELF3, SRRM2, GSK3B, IGF1R, H2AX, NPM1, INSR, FLNA, THRA, IKBKE, MOB4, SIRT1, CRK, ACTN2, RIPK2, YWHAH, NCOR1, IRS1, ERBB2, ABL1, PARP1, BCR, CALM1
